Paper: PMC8425303
Gene lists read by software from the paper's tables and supplementary files (Rummagene). Names were converted to human gene symbols, whatever the organism studied; row order is not kept.

Column: supplementary_figures_tables_bbaa435.docx-0-TF_A549; supplementary_figures_tables_bbaa435.docx-6-Unnamed_0
Caption: out too many true-positive samples if too big. The detailed results were recorded in **Supplementary Table 3**  Click here for additional data file
Genes (17): JUND, GATA3, ATF3, CREB1, FOXA2, ETS1, USF1, TEAD4, CEBPB, TAF1, MAX, CTCF, FOSL2, E2F6, PBX3, ELF1, SP1

Column: supplementary_figures_tables_bbaa435.docx-1-TF_GM12878
Caption: out too many true-positive samples if too big. The detailed results were recorded in **Supplementary Table 3**  Click here for additional data file
Genes (15): ELF1, ZEB1, BATF, MEF2A, RUNX3, ETS1, SP1, PBX3, USF1, CREB1, SRF, ATF3, TAF1, EGR1, CEBPB

Column: supplementary_figures_tables_bbaa435.docx-3-TF_A549
Caption: out too many true-positive samples if too big. The detailed results were recorded in **Supplementary Table 3**  Click here for additional data file
Genes (20): MAX, ETS1, GATA3, USF1, CREB1, PBX3, E2F6, SP1, TEAD4, YY1, FOXA2, ZBTB33, ATF3, JUND, CTCF, FOSL2, TCF12, CEBPB, ELF1, TAF1

Column: supplementary_figures_tables_bbaa435.docx-4-Unnamed_0
Caption: out too many true-positive samples if too big. The detailed results were recorded in **Supplementary Table 3**  Click here for additional data file
Genes (23): CREB1, MEF2A, USF1, EGR1, SP1, CTCF, MAX, BATF, SRF, JUND, ETS1, TEAD4, E2F6, ELF1, FOSL2, GATA3, ZEB1, PBX3, ATF3, FOXA2, RUNX3, TAF1, CEBPB

Column: supplementary_figures_tables_bbaa435.docx-5-Target_ATF3
Caption: out too many true-positive samples if too big. The detailed results were recorded in **Supplementary Table 3**  Click here for additional data file
Genes (19): BHLHA15, TCF3, GABPA, JUN, TCF4, MITF, TFE3, FOSB, FOSL2, MYF6, USF2, FOSL1, EHF, ELF3, ELF5, FOS, ELF2, SREBF1, USF1

Column: supplementary_figures_tables_bbaa435.docx-5-Target_CEBPB
Caption: out too many true-positive samples if too big. The detailed results were recorded in **Supplementary Table 3**  Click here for additional data file
Genes (20): CEBPE, ETV2, ERG, CEBPD, GABPA, FEZF1, HLF, ZNF322, SP2, SP1, ETV5, HNF1B, ELK4, MXI1, CEBPA, MEIS2, TEAD1, USF2, BCL6, MYC

Column: supplementary_figures_tables_bbaa435.docx-5-Target_CREB1
Caption: out too many true-positive samples if too big. The detailed results were recorded in **Supplementary Table 3**  Click here for additional data file
Genes (18): PKNOX1, PBX1, CREM, ATF1, JUN, FOSL1, ATF3, ATF2, JUND, MITF, FOSB, USF2, TFE3, SP2, SP1, JUNB, SP3, TFEB

Column: supplementary_figures_tables_bbaa435.docx-5-Target_CTCF
Caption: out too many true-positive samples if too big. The detailed results were recorded in **Supplementary Table 3**  Click here for additional data file
Genes (19): SNAI1, SP3, SP4, CTCFL, FOXP2, THAP11, KLF3, SP1, FOXC1, PTF1A, SP2, PATZ1, FOXM1, FOXA3, MYCN, FOXA1, ZFP42, RARA, TAF1

Column: supplementary_figures_tables_bbaa435.docx-5-Target_E2F6
Caption: out too many true-positive samples if too big. The detailed results were recorded in **Supplementary Table 3**  Click here for additional data file
Genes (17): MECOM, NR1D1, STAT5B, GATA6, E2F1, WT1, GATA4, THAP11, ZNF335, KLF15, PRDM6, E2F7, SP2, E2F4, PATZ1, SP3, STAT6
